Paper: PMC11005349
Gene lists read by software from the paper's tables and supplementary files (Rummagene). Names were converted to human gene symbols, whatever the organism studied; row order is not kept.

Column: mbio.03468-23-s0001.xlsx-Sheet1-Fragment
Genes (10): F3, ATP5PF, F7, F5, F8, F9, F11, F2, F12, F10
